Source: Rummagene, which extracts columns of genes from supplementary tables. Genes are given as human symbols even where the study used another organism, and not in the table's order.

Genes (2483): A2M, A2ML1, AAK1, AARS1, ABAT, ABCB6, ABCE1, ABCF1, ABHD10, ABHD11, ABHD12, ABHD14B, ABHD16A, ABI1, ABI2, ABR, ACAA1, ACAA2, ACAD8, ACAD9, ACADM, ACADS, ACADSB, ACADVL, ACAN, ACAT1, ACAT2, ACBD3, ACBD7, ACHE, ACLY, ACO1, ACO2, ACOT13, ACOT7, ACOT9, ACOX1, ACP1, ACP2, ACP7, ACSBG1, ACSF3, ACSL3, ACSL4, ACSL6, ACTB, ACTBL2, ACTN1, ACTN2, ACTN4, ACTR1A, ACTR1B, ACTR2, ACTR3, ACTR3B, ACYP1, ACYP2, ADA2, ADAM22, ADAM23, ADAR, ADD1, ADD2, ADD3, ADGB, ADH5, ADIRF, ADISSP, ADK, ADSS2, AFDN, AFG3L2, AGA, AGAP3, AGFG1, AGK, AGL, AGPAT1, AGPAT5, AGPS, AGRN, AGT, AHCY, AHCYL1, AHCYL2, AHNAK, AHNAK2, AHSA1, AIFM1, AIMP1, AIMP2, AK1, AK2, AK3, AK4, AK5, AKAP12, AKR1A1, AKR1B1, AKR7A2, ALAD, ALCAM, ALDH16A1, ALDH1A1, ALDH1L1, ALDH2, ALDH3A1, ALDH3A2, ALDH4A1, ALDH5A1, ALDH6A1, ALDH7A1, ALDH9A1, ALDOA, ALDOC, ALKBH7, ALOX12B, ALOXE3, ALYREF, AMER2, AMER3, AMPD2, AMPH, ANK1, ANK2, ANK3, ANKLE2, ANKMY2, ANKRD63, ANLN, ANP32E, ANXA1, ANXA11, ANXA3, ANXA4, ANXA5, ANXA6, ANXA7, AP1B1, AP1G1, AP1M1, AP1M2, AP1S1, AP2A1, AP2A2, AP2B1, AP2M1, AP2S1, AP3B2, AP3D1, AP3M2, AP3S1, APBA1, APEH, APLP1, APMAP, APOA1, APOD, APOE, APOH, APOL2, APOO, APOOL, APP, APPL1, APRT, AQP1, AQP4, ARCN1, ARF4, ARF5, ARF6, ARFGAP2, ARFGEF1, ARFGEF2, ARFGEF3, ARG1, ARHGAP1, ARHGDIA, ARL1, ARL3, ARL6IP5, ARL8A, ARL8B, ARMC1, ARMC10, ARMCX2, ARPC1A, ARPC2, ARPC3, ARPC5, ARPC5L, ARPP19, ARPP21, ARR3, ARRB1, ARSA, ARSB, ASAH1, ASMTL, ASNS, ASPH, ASPRV1, ASRGL1, ATAD1, ATAT1, ATCAY, ATG3, ATG4B, ATIC, ATL1, ATL3, ATP13A2, ATP1A1, ATP1A2, ATP1A3, ATP1B1, ATP1B2, ATP2A2, ATP2B1, ATP2B2, ATP2B3, ATP2B4, ATP2C1, ATP5F1A, ATP5F1B, ATP5F1C, ATP5F1D, ATP5IF1, ATP5ME, ATP5MG, ATP5MK, ATP5PB, ATP5PD, ATP5PF, ATP5PO, ATP6AP1, ATP6AP2, ATP6V0A1, ATP6V0C, ATP6V0D1, ATP6V0D2, ATP6V1A, ATP6V1B2, ATP6V1C1, ATP6V1D, ATP6V1E1, ATP6V1F, ATP6V1G1, ATP6V1G2, ATP6V1H, ATP8A1, ATP8A2, ATP9A, ATPAF1, ATPAF2, ATXN10, ATXN2, ATXN2L, AUH, AZGP1, B2M, B3GAT3, B4GAT1, BAG3, BAIAP2, BANF1, BASP1, BAX, BBOX1, BCAN, BCAP31, BCAS1, BCAT1, BCKDHA, BCKDHB, BCKDK, BCL2L13, BCS1L, BDH1, BDH2, BET1, BIN1, BKGD, BLMH, BLVRA, BLVRB, BPNT1, BPNT2, BRK1, BSCL2, BSG, BSN, BTF3, BTF3L4, C19orf25, C1QBP, C1QC, C2CD2L, C3, C8orf82, CA1, CA2, CAB39, CAB39L, CACNA2D1, CACNA2D2, CACYBP, CADM1, CADM2, CADM3, CADM4, CADPS, CALB1, CALB2, CALML3, CALML5, CALR, CALU, CAMK1, CAMK1D, CAMK2A, CAMK2B, CAMK2D, CAMK2G, CAMK4, CAMLG, CAND1, CANX, CAP1, CAP2, CAPG, CAPN1, CAPN2, CAPN6, CAPNS1, CAPNS2, CAPRIN1, CAPRIN2, CAPZA1, CAPZA2, CAPZB, CARHSP1, CARNS1, CARS1, CASK, CASKIN1, CASP14, CAST, CAT, CBLN1, CBR1, CBR3, CBR4, CCAR2, CCDC124, CCDC127, CCDC181, CCDC22, CCDC6, CCDC88B, CCDC88C, CCDC92, CCDC93, CCNY, CCT2, CCT3, CCT4, CCT5, CCT6A, CCT6B, CCT7, CCT8, CD200, CD44, CD47, CD59, CD63, CD81, CD82, CD9, CDC37, CDC42, CDC42BPB, CDC42BPG, CDC42EP4, CDC50A, CDH2, CDIPT, CDK5, CDS2, CDSN, CELF2, CELF4, CEND1, CEPT1, CETN2, CFH, CFL1, CFL2, CHCHD3, CHCHD6, CHDH, CHGB, CHI3L1, CHID1, CHL1, CHMP2A, CHMP4B, CHMP5, CHMP6, CHP1, CIAPIN1, CIRBP, CISD1, CISD2, CKAP4, CKAP5, CKB, CKMT2, CLASP2, CLCN6, CLCN7, CLDN11, CLIC1, CLIC3, CLIC4, CLINT1, CLIP1, CLIP2, CLPB, CLPTM1, CLPTM1L, CLTA, CLTB, CLTC, CLTCL1, CLU, CLUH, CLYBL, CMAS, CMC1, CMPK1, CMTM5, CNBP, CNDP2, CNFN, CNIH4, CNN3, CNOT12, CNP, CNPY2, CNRIP1, CNTN1, CNTN2, CNTNAP1, CNTNAP2, COA3, COA6, COASY, COCH, COL18A1, COL4A2, COMT, COPA, COPB1, COPB2, COPE, COPG1, COPG2, COPS2, COPS4, COPS5, COPS7A, COPS8, COPZ1, COQ7, COQ8A, CORO1A, CORO1B, CORO1C, CORO2A, CORO2B, COTL1, COX4I1, COX5A, COX5B, COX6B1, COX6C, COX7A2, COX7A2L, COX8A, COXFA4, CPA4, CPE, CPLX1, CPLX2, CPM, CPNE1, CPNE3, CPNE5, CPNE6, CPPED1, CPQ, CPT1A, CPT2, CRABP1, CRABP2, CRAT, CRCT1, CREBRF, CREG1, CRELD1, CRIP2, CRK, CRKL, CRMP1, CRYAB, CRYL1, CRYM, CRYZ, CS, CSDE1, CSE1L, CSN2, CSNK1A1, CSRP1, CST3, CST6, CSTA, CSTB, CTBP1, CTIF, CTNNA1, CTNNA2, CTNNB1, CTNNBIP1, CTNND2, CTSA, CTSB, CTSD, CTSF, CTSL, CTSV, CTSZ, CTTN, CUL2, CUL3, CUL5, CUTA, CUX2, CYB5A, CYB5B, CYB5R1, CYB5R2, CYB5R3, CYC1, CYCS, CYFIP1, CYFIP2, CYP2S1, CYRIA, CYRIB, CZIB, D2HGDH, DAD1, DAP3, DARS1, DARS2, DAZAP1, DBI, DBN1, DBNL, DBT, DCD, DCLK1, DCLK2, DCTN2, DCTN3, DCTN4, DCXR, DDAH1, DDAH2, DDB1, DDC, DDOST, DDRGK1, DDX1, DDX17, DDX3X, DDX3Y, DDX5, DDX6, DECR1, DFFA, DGKD, DGLUCY, DHRS1, DHRS7, DHRS7B, DHX15, DHX30, DHX36, DHX9, DIABLO, DIP2B, DIRAS1, DIRAS2, DKK3, DLAT, DLD, DLG2, DLG3, DLG4, DLST, DMTN, DMXL2, DNAH1, DNAJA1, DNAJA2, DNAJA3, DNAJA4, DNAJB1, DNAJB11, DNAJB2, DNAJB4, DNAJC10, DNAJC5, DNAJC6, DNAJC7, DNASE2, DNM1, DNM1L, DNM2, DNM3, DNPH1, DPM1, DPM3, DPP10, DPP3, DPP6, DPP7, DPYSL2, DPYSL3, DPYSL4, DPYSL5, DRG1, DSC1, DSC2, DSC3, DSG1, DSG3, DSG4, DSP, DST, DSTN, DTD1, DTNA, DUSP14, DUSP3, DYNC1H1, DYNC1I1, DYNC1I2, DYNC1LI1, DYNC1LI2, DYNLL1, DYNLL2, DYSF, ECH1, ECHDC1, ECHS1, ECI2, ECM1, ECSIT, EDF1, EEA1, EEF1A2, EEF1B2, EEF1D, EEF1G, EEF2, EFHD2, EFTUD2, EHD1, EHD3, EIF2A, EIF2AK2, EIF2B3, EIF2S1, EIF2S2, EIF3A, EIF3B, EIF3D, EIF3E, EIF3F, EIF3G, EIF3H, EIF3I, EIF3J, EIF3K, EIF3L, EIF3M, EIF4A1, EIF4A2, EIF4A3, EIF4B, EIF4E, EIF4G1, EIF4G2, EIF4H, EIF5, EIF6, ELAPOR1, ELAPOR2, ELAVL1, ELAVL2, ELAVL4, ELOC, EMC1, EMC2, EMC3, EMC7, EMD, EML2, ENDOD1, ENDOU, ENO1, ENO2, ENOPH1, ENPP6, EPB41L1, EPB41L2, EPB41L3, EPDR1, EPHB3, EPHX1, EPM2AIP1, EPN1, EPPK1, EPRS1, EPS15L1, EPS8L1, ERGIC1, ERLEC1, ERMN, ERMP1, ERO1A, ERP29, ERP44, ESD, ESYT1, ESYT2, ETF1, ETFA, ETFB, ETFDH, ETHE1, EVPL, EWSR1, EXOC4, EXOC7, EXOG, EXTL2, EZR, FABP3, FABP4, FABP5, FABP7, FAF2, FAHD1, FAIM2, FAM120A, FAM162A, FAM174A, FAM241B, FAM3C, FARP1, FARSA, FARSB, FASN, FAU, FBXL16, FBXO2, FDPS, FDX1, FDXR, FECH, FERMT2, FERMT3, FES, FGA, FGB, FGD6, FGG, FH, FHL1, FHOD1, FIS1, FKBP15, FKBP1B, FKBP2, FKBP3, FKBP4, FKBP8, FLCN, FLNA, FLNB, FLOT1, FLOT2, FMR1, FN1, FN3K, FN3KRP, FSCN1, FSD1, FSD1L, FTH1, FTL, FUBP1, FUS, FUT9, FXR1, FXR2, FXYD1, FXYD6, FXYD7, G3BP1, G3BP2, G6PC3, G6PD, GAA, GABARAPL2, GABRA1, GAD1, GAD2, GALNS, GALNT2, GAMT, GANAB, GAP43, GAPDH, GATD3, GATM, GBA1, GBA2, GBE1, GBF1, GCAT, GCDH, GCLC, GCSH, GDA, GDAP1, GDI1, GDI2, GDPD1, GDPD3, GET1, GET3, GET4, GFAP, GFER, GFM1, GFPT1, GGCT, GGH, GHITM, GIT1, GJA1, GLA, GLB1, GLG1, GLIPR2, GLO1, GLOD4, GLRX, GLRX3, GLRX5, GLS, GLUL, GM2A, GMFB, GMPPB, GMPR, GNA13, GNAI1, GNAI2, GNAI3, GNAL, GNAO1, GNAS, GNAZ, GNB1, GNB2, GNB5, GNG12, GNG2, GNG3, GNG7, GNL1, GNPDA1, GNPDA2, GNPTG, GNS, GOLGA2, GOLGA4, GOLGB1, GOLM2, GOPC, GORASP2, GOT1, GOT2, GPAA1, GPC1, GPD1, GPD1L, GPD2, GPHN, GPI, GPM6A, GPM6B, GPNMB, GPR158, GPRC5B, GPS1, GPX1, GPX4, GRB2, GRHPR, GRIA2, GRIN1, GRIPAP1, GRM3, GRSF1, GSDMA, GSK3A, GSK3B, GSN, GSR, GSS, GSTK1, GSTM1, GSTM2, GSTM3, GSTM4, GSTO1, GSTP1, GSTT1, GUCY1B1, GUK1, GYG1, H1-0, H1-5, H2AC18, H2BC21, H3-3B, H3-7, H4C1, HABP4, HACD3, HACL2, HADH, HADHA, HADHB, HAGH, HAL, HAPLN2, HAPLN4, HARS1, HARS2, HBA1, HBA2, HBB, HBD, HBG1, HBG2, HDHD2, HDHD3, HDLBP, HEBP1, HEBP2, HECTD4, HEPACAM, HEXA, HEXB, HGS, HIBADH, HIBCH, HINT1, HINT2, HINT3, HIP1R, HK1, HLA-A, HLA-B, HM13, HMGCS1, HMOX1, HMOX2, HNMT, HNRNPA0, HNRNPA2B1, HNRNPA3, HNRNPAB, HNRNPC, HNRNPD, HNRNPDL, HNRNPF, HNRNPH1, HNRNPH2, HNRNPH3, HNRNPK, HNRNPL, HNRNPM, HNRNPR, HNRNPU, HOOK3, HP, HP1BP3, HPCA, HPCAL1, HPCAL4, HPRT1, HPX, HRAS, HSBP1, HSD17B10, HSD17B12, HSD17B4, HSD17B8, HSDL1, HSDL2, HSP90AA1, HSP90AB1, HSP90B1, HSPA12A, HSPA12B, HSPA13, HSPA2, HSPA4, HSPA4L, HSPA5, HSPA8, HSPA9, HSPB1, HSPB6, HSPD1, HSPE1, HSPG2, HSPH1, HUWE1, HYOU1, IARS1, IARS2, IDE, IDH1, IDH2, IDH3A, IDH3B, IDH3G, IDS, IER3IP1, IFI16, IGBP1, IGFBP5, IGSF1, IGSF8, IL18, IL1RN, IL36G, IL36RN, ILF2, ILF3, IMMT, IMPA1, IMPA2, IMPDH2, INA, INF2, INPP1, INPP4A, INPP5A, IPO5, IPO7, IQGAP1, IQSEC1, ISCA1, ISCU, ISOC1, ISOC2, ITFG1, ITGB1, ITIH2, ITSN1, IVD, IVL, JAM2, JUP, KANK4, KARS1, KATNAL2, KBTBD11, KCNA2, KCNAB2, KCNQ1, KCTD12, KDELR1, KGD4, KHDRBS1, KHSRP, KIAA0513, KIAA1328, KIF13B, KIF1A, KIF21A, KIF2A, KIF3A, KIF5A, KIF5B, KIF5C, KLC1, KLC2, KLK10, KLK13, KLK14, KLK5, KLK7, KLK9, KPLCE, KPNA4, KPNB1, KPRP, KRT6B, KRTAP11-1, KRTAP13-1, KRTAP13-2, KRTAP13-4, KRTAP3-3, KRTAP6-1, KRTAP7-1, KTN1, KYAT3, L1CAM, LAMB2, LAMC1, LAMP1, LAMP2, LAMP5, LAMTOR1, LAMTOR2, LAMTOR3, LAMTOR4, LAMTOR5, LANCL1, LANCL2, LAP3, LARP1, LARP4, LARS1, LASP1, LCE3D, LCP1, LDHA, LDHB, LDHD, LETM1, LGALS1, LGALS3, LGALS3BP, LGALS7, LGALSL, LGI1, LHPP, LLGL1, LMAN1, LMAN2, LMBRD1, LMNA, LMNB1, LMNB2, LMO7, LNPEP, LONP1, LPCAT4, LPGAT1, LRP1, LRPAP1, LRPPRC, LRRC15, LRRC47, LRRC59, LSAMP, LSM2, LSM8, LSS, LTA4H, LTF, LUC7L2, LY6D, LY6H, LYNX1, LYPD3, LYPD5, LYPLA1, LYRM4, LYZ, M6PR, MACF1, MACROD1, MACROH2A1, MADD, MAG, MAL2, MAN2A2, MAOA, MAOB, MAP1A, MAP1B, MAP1LC3A, MAP2, MAP2K1, MAP2K2, MAP2K4, MAP4, MAP6, MAP6D1, MAP7D1, MAPK1, MAPK15, MAPK3, MAPK8IP3, MAPRE1, MAPRE2, MAPRE3, MAPT, MARCKS, MARCKSL1, MAT2A, MAT2B, MATR3, MBLAC2, MBOAT7, MBP, MCAM, MCAT, MCCC1, MCCC2, MCTS1, MCU, MDH1, MDH2, ME1, ME2, ME3, MEAK7, MECP2, MEST, MFF, MFN2, MGP, MGST1, MGST2, MGST3, MIA3, MIF, MIOS, MKKS, MLC1, MLEC, MLF2, MLLT11, MLYCD, MMAB, MMGT1, MMUT, MOAP1, MOBP, MOG, MOGS, MPC2, MPP2, MPST, MRAS, MRPL1, MRPL12, MRPL13, MRPL21, MRPL22, MRPL23, MRPL28, MRPL38, MRPL39, MRPL4, MRPL46, MRPS21, MRPS23, MRPS25, MRPS26, MRPS27, MRPS7, MRPS9, MSI2, MSN, MT-ATP6, MT-ATP8, MT-CO1, MT-CO2, MT-CO3, MT-ND1, MT-ND3, MT-ND4, MT-ND5, MT-ND6, MTAP, MTCH1, MTCH2, MTCL3, MTDH, MTHFD1, MTPN, MTRES1, MTX2, MVP, MX1, MXRA7, MYADM, MYDGF, MYEF2, MYH10, MYH14, MYH9, MYL6, MYLK, MYO18A, MYO18B, MYO1D, MYO5A, MYO6, MYOF, MYRIP, NAA15, NAAA, NACA, NACAD, NADK2, NAE1, NAGA, NAGK, NAMPT, NANS, NAP1L1, NAP1L4, NAP1L5, NAPA, NAPB, NAPG, NARS1, NAXD, NAXE, NBAS, NBEA, NCAM1, NCAM2, NCAN, NCCRP1, NCDN, NCEH1, NCKAP1, NCLN, NCOA7, NCS1, NCSTN, NDRG1, NDRG2, NDRG3, NDRG4, NDUFA10, NDUFA11, NDUFA12, NDUFA13, NDUFA2, NDUFA3, NDUFA5, NDUFA6, NDUFA7, NDUFA8, NDUFA9, NDUFAB1, NDUFAF3, NDUFAF4, NDUFAF7, NDUFB1, NDUFB10, NDUFB11, NDUFB3, NDUFB4, NDUFB5, NDUFB6, NDUFB7, NDUFB8, NDUFB9, NDUFS1, NDUFS2, NDUFS3, NDUFS4, NDUFS5, NDUFS6, NDUFS7, NDUFS8, NDUFV1, NDUFV2, NDUFV3, NEBL, NECAB2, NECAP1, NEFH, NEFL, NEFM, NEGR1, NEMF, NEU2, NFASC, NFS1, NHERF1, NIBAN2, NID2, NIF3L1, NINJ2, NIPSNAP1, NIPSNAP2, NIPSNAP3A, NIPSNAP3B, NIT1, NIT2, NLRX1, NME1, NMT1, NNT, NOMO1, NONO, NOP56, NOP58, NOVA1, NOVA2, NPC2, NPEPPS, NPM1, NPM2, NQO2, NRAS, NRBP1, NRCAM, NRGN, NRXN3, NSF, NSFL1C, NSUN2, NT5C2, NT5C3A, NTM, NTPCR, NUBPL, NUCB1, NUCLEOLIN, NUDCD3, NUDT16, NUDT21, NUDT3, NUDT5, NUFIP2, NUTF2, NXF1, OASL, OAT, OCIAD1, OCIAD2, OCRL, OGDH, OGDHL, OGT, OLA1, OMG, OPA1, OPALIN, OPCML, OPTN, OR6T1, OSTC, OSTM1, OTUB1, OXCT1, OXR1, P4HB, PA2G4, PABPC1, PABPC4, PACS1, PACSIN1, PADI2, PAFAH1B1, PAFAH1B2, PAFAH1B3, PAICS, PAK1, PAK2, PAK3, PALM, PALM2AKAP2, PAM, PARK7, PARP1, PAXX, PBXIP1, PC, PCBD1, PCBP1, PCBP2, PCBP3, PCCA, PCCB, PCDH1, PCMT1, PCP4, PCP4L1, PCSK1N, PCSK2, PCYOX1, PCYOX1L, PCYT2, PDAP1, PDCD10, PDCD5, PDCD6, PDCD6IP, PDE10A, PDE1B, PDE2A, PDHA1, PDHB, PDHX, PDIA3, PDIA4, PDIA6, PDK2, PDK3, PDLIM1, PDLIM2, PDXK, PDXP, PDYN, PDZD11, PEA15, PEBP1, PEF1, PEG10, PENK, PEPD, PFDN1, PFDN2, PFDN4, PFDN5, PFKL, PFKM, PFKP, PFN1, PFN2, PGAM1, PGAM2, PGD, PGK1, PGLS, PGM1, PGM2, PGM2L1, PGRMC1, PGRMC2, PHACTR1, PHB1, PHB2, PHGDH, PHKA1, PHPT1, PHYHIP, PHYHIPL, PI3, PI4K2A, PICALM, PIGK, PIGS, PIN1, PIP, PIP4K2A, PIP4K2B, PIP4P1, PIP4P2, PIP5K1C, PIR, PITHD1, PITPNA, PITPNB, PITRM1, PJA2, PKM, PKP1, PKP3, PLA2G4B, PLA2G4E, PLBD2, PLCB1, PLCD1, PLCD3, PLCE1, PLCL1, PLD3, PLEC, PLEKHB1, PLG, PLIN3, PLLP, PLP1, PLP2, PLPBP, PLPP3, PLS3, PLXNA4, PMEL, PMP2, PMPCB, PMVK, PNMA8A, PNP, PNPLA6, PNPO, PNPT1, POF1B, POLDIP2, PON2, POR, PPA1, PPIA, PPIB, PPIF, PPIL1, PPL, PPM1A, PPM1E, PPME1, PPP1CA, PPP1CB, PPP1CC, PPP1R13L, PPP1R14A, PPP1R1B, PPP1R7, PPP2R1A, PPP2R2A, PPP2R5B, PPP2R5D, PPP3CA, PPP3CB, PPP3R1, PPP5C, PPT1, PPTC7, PRAF2, PRCP, PRDX1, PRDX2, PRDX3, PRDX4, PRDX5, PRDX6, PREB, PREP, PREPL, PRKACB, PRKACG, PRKAR1A, PRKAR2A, PRKAR2B, PRKCA, PRKCB, PRKCD, PRKCG, PRKCSH, PRKDC, PRKRA, PRMT5, PRNP, PRODH, PRPF19, PRPF8, PRPSAP1, PRPSAP2, PRR4, PRRT2, PRXL2A, PSAP, PSAPL1, PSAT1, PSIP1, PSMA1, PSMA2, PSMA3, PSMA4, PSMA5, PSMA6, PSMB1, PSMB2, PSMB3, PSMB4, PSMB5, PSMB6, PSMC1, PSMC2, PSMC3, PSMC4, PSMC5, PSMC6, PSMD1, PSMD10, PSMD11, PSMD12, PSMD13, PSMD14, PSMD2, PSMD3, PSMD4, PSMD5, PSMD6, PSMD7, PSMD8, PSMD9, PSME1, PSME2, PSME3, PSPC1, PTBP1, PTBP2, PTCD3, PTDSS1, PTGDS, PTGES2, PTGES3, PTGR1, PTGR3, PTPN11, PTPN23, PTPN5, PTPRN, PTPRZ1, PTRHD1, PUF60, PURA, PURG, PVALB, PYCR2, PYGB, PYGL, PYGM, QDPR, QKI, QNG1, QSOX1, R3HDM1, RAB10, RAB11FIP5, RAB12, RAB14, RAB17, RAB18, RAB1A, RAB21, RAB25, RAB2A, RAB2B, RAB31, RAB35, RAB39A, RAB39B, RAB3A, RAB3B, RAB3C, RAB3D, RAB3GAP1, RAB3GAP2, RAB4B, RAB5A, RAB5B, RAB5C, RAB6A, RAB6B, RAB6C, RAB7A, RAB8A, RAB8B, RABEP1, RAC3, RACK1, RAD23B, RAI14, RALY, RAN, RANBP1, RANGAP1, RAP1A, RAP1B, RAP1GAP, RAP1GDS1, RAP2B, RAPGEF2, RARS1, RBM3, RBM39, RBM8A, RBP1, RCAN2, RCN1, RCN2, RCOR1, RDH11, RDX, REEP1, REEP2, REEP5, RELCH, RER1, RETREG2, RFX1, RFX2, RGN, RGS14, RGS7, RHEB, RHOB, RHOG, RHOT1, RIDA, RIMS1, RMDN1, RMDN3, RNASE1, RNASE7, RNASET2, RNF13, RNF170, RNF40, RNH1, RNMT, RO60, ROCK2, ROGDI, ROMO1, RPA1, RPH3A, RPL10, RPL10A, RPL11, RPL12, RPL13, RPL14, RPL15, RPL18, RPL18A, RPL19, RPL21, RPL22, RPL23, RPL23A, RPL24, RPL27, RPL27A, RPL28, RPL29, RPL3, RPL30, RPL31, RPL32, RPL34, RPL35, RPL35A, RPL36, RPL38, RPL4, RPL5, RPL6, RPL7, RPL7A, RPL8, RPL9, RPLP1, RPLP2, RPN1, RPN2, RPS10, RPS11, RPS12, RPS13, RPS14, RPS15, RPS15A, RPS16, RPS17, RPS18, RPS19, RPS2, RPS20, RPS21, RPS23, RPS24, RPS25, RPS27A, RPS28, RPS3, RPS3A, RPS4X, RPS4Y1, RPS5, RPS6, RPS6KA2, RPS7, RPS8, RPS9, RPSA, RRBP1, RSU1, RTCA, RTCB, RTN1, RTN3, RTN4, RTRAF, RTTN, RUFY3, RUNDC3A, RUSF1, RUVBL1, RUVBL2, S100A1, S100A10, S100A11, S100A13, S100A14, S100A16, S100A2, S100A4, S100A6, S100A7, S100A7A, S100A8, S100A9, S100B, S100P, S1PR1, SACK1B, SACK1F, SACK1H, SACM1L, SAE1, SAMM50, SARS2, SBDS, SBF1, SBSN, SCAF11, SCAMP1, SCAMP3, SCAMP5, SCARB2, SCCPDH, SCD5, SCEL, SCFD1, SCG2, SCN1B, SCN2A, SCN2B, SCN4B, SCO1, SCOC, SCP2, SCPEP1, SCRN1, SDCBP, SDHA, SDHB, SDR16C5, SDR39U1, SDR9C7, SEC13, SEC14L2, SEC22B, SEC23A, SEC23B, SEC24C, SEC31A, SEC61B, SEC63, SEL1L, SELENBP1, SEPTIN11, SEPTIN4, SEPTIN5, SEPTIN6, SEPTIN7, SEPTIN8, SEPTIN9, SERBP1, SERINC1, SERPINA1, SERPINA12, SERPINA3, SERPINB1, SERPINB12, SERPINB13, SERPINB3, SERPINB4, SERPINB5, SERPINB6, SERPINB7, SERPINB8, SERPINC1, SERPINE2, SEZ6L2, SF3A3, SF3B3, SFN, SFPQ, SFXN1, SFXN3, SFXN5, SGIP1, SGSH, SGSM1, SGTA, SGTB, SH3BGRL, SH3BGRL2, SH3BGRL3, SH3GL2, SH3GLB2, SHMT2, SHTN1, SIAE, SIRT2, SIRT3, SKIC3, SKP1, SLC12A2, SLC12A5, SLC13A5, SLC14A1, SLC17A5, SLC18A2, SLC1A2, SLC1A3, SLC1A4, SLC20A2, SLC24A2, SLC25A1, SLC25A11, SLC25A12, SLC25A13, SLC25A22, SLC25A23, SLC25A25, SLC25A3, SLC25A4, SLC25A46, SLC25A5, SLC25A6, SLC27A4, SLC2A1, SLC2A13, SLC2A6, SLC30A1, SLC30A9, SLC32A1, SLC35F6, SLC3A2, SLC44A1, SLC44A2, SLC4A1, SLC4A4, SLC6A1, SLC6A11, SLC6A15, SLC6A17, SLC6A3, SLC6A9, SLC8A1, SLC8A2, SLC9A1, SLIRP, SMIM20, SMPD2, SMPD3, SNAP23, SNAP25, SNAP91, SNCA, SNCB, SNCG, SND1, SNRPA, SNRPD1, SNRPD2, SNRPD3, SNRPE, SNTA1, SNU13, SNX1, SNX10, SNX2, SNX27, SNX3, SNX5, SNX6, SOD1, SOD2, SORBS1, SORD, SORL1, SORT1, SPAG9, SPARC, SPART, SPATS2L, SPCS2, SPCS3, SPG7, SPIN4, SPINK5, SPR, SPRR1A, SPRR1B, SPRR2A, SPRR2B, SPRR2D, SPRR2G, SPTAN1, SPTB, SPTBN1, SPTBN2, SPTBN4, SPTLC1, SQOR, SQSTM1, SRGAP3, SRI, SRM, SRP14, SRP54, SRP68, SRP72, SRPK2, SRPRA, SRPRB, SRSF1, SRSF3, SRSF7, SSB, SSBP1, SSR1, SSR3, SSR4, SSRP1, STAM, STARD3NL, STAT1, STAT3, STATH, STAU1, STAU2, STIP1, STK32C, STK39, STMN1, STMN2, STMN3, STOM, STOML2, STRAP, STRN, STT3A, STT3B, STUB1, STX12, STX1A, STX1B, STX7, STX8, STXBP1, STXBP2, STXBP5, SUB1, SUCLA2, SUCLG1, SUCLG2, SUGP2, SUGT1, SULT2B1, SULT4A1, SURF4, SV2A, SVIP, SYN1, SYN2, SYN3, SYNCRIP, SYNGR1, SYNGR2, SYNGR3, SYNJ1, SYNPR, SYP, SYPL1, SYT1, SYT12, SYT2, SYT5, SYT7, TAC3, TACO1, TAGLN, TAGLN2, TAGLN3, TALDO1, TARS1, TARS3, TAX1BP3, TBC1D10B, TBC1D24, TBCA, TBCB, TBCD, TCAF1, TCP1, TECR, TERF2IP, TESC, TF, TFAM, TFG, TGM1, TGM3, TGM5, TGOLN2, TH, THY1, TIMCC, TIMM10, TIMM13, TIMM44, TIMM50, TIMM8A, TIMM9, TIMP3, TINAGL1, TIPRL, TJP1, TJP2, TK2, TKT, TLN1, TLN2, TM7SF2, TM9SF2, TM9SF3, TM9SF4, TMCO1, TMED10, TMED2, TMED4, TMED8, TMED9, TMEM109, TMEM11, TMEM147, TMEM14C, TMEM163, TMEM205, TMEM230, TMEM33, TMEM35A, TMEM43, TMEM65, TMEM9, TMLHE, TMOD2, TMSB4X, TMT1A, TMX1, TMX3, TMX4, TNC, TNPO1, TNPO2, TNR, TOGARAM1, TOLLIP, TOM1, TOM1L2, TOMM22, TOMM40, TOMM6, TOMM70, TP53BP1, TPBG, TPD52, TPD52L1, TPD52L2, TPGS1, TPI1, TPM1, TPM3, TPM4, TPP1, TPP2, TPPP, TPPP3, TPRG1L, TPT1, TRA2A, TRA2B, TRAP1, TRAPPC3, TREX2, TRIM2, TRIM23, TRIM28, TRIM29, TRIM3, TRMT10C, TSC22D1, TSFM, TSLIG3A, TSLIG3B, TSN, TSPAN13, TSPAN3, TSPAN7, TST, TTC1, TTC12, TTC21B, TTLL8, TTN, TTR, TTYH1, TUBA1A, TUBA1B, TUBA1C, TUBA4A, TUBA8, TUBAL3, TUBB, TUBB2B, TUBB3, TUBB4A, TUBB4B, TUBB6, TUBGCP3, TUFM, TUFT1, TWF1, TWF2, TXN, TXN2, TXNDC17, TXNDC5, TXNL1, TXNRD1, TYMP, TYW1B, U2AF2, UBA1, UBA5, UBAP2L, UBE2K, UBE2L3, UBE2M, UBE2O, UBE4A, UBQLN1, UBQLN2, UBXN4, UBXN6, UCHL1, UCHL3, UCHL5, UFD1, UFM1, UGGT1, UGP2, UNC45A, UPF1, UQCC1, UQCC2, UQCR10, UQCRB, UQCRC1, UQCRC2, UQCRH, UQCRQ, USO1, USP10, USP14, USP5, USP7, USP9X, UTS2, VAC14, VAMP1, VAMP4, VAMP7, VAPA, VAPB, VARS1, VAT1, VAT1L, VCAN, VCL, VCP, VDAC1, VDAC2, VDAC3, VGF, VIM, VMA21, VPS13D, VPS16, VPS26A, VPS26B, VPS26C, VPS28, VPS29, VPS35, VPS45, VPS51, VPS53, VRK2, VSNL1, VTA1, VTI1B, VTN, VWA5A, WARS1, WASF1, WASF2, WASF3, WASHC4, WASHC5, WBP2, WDR1, WDR13, WDR37, WDR44, WDR47, WDR7, WFDC5, WFS1, XPNPEP1, XPO1, XPO7, XRCC5, XRCC6, YARS1, YIF1B, YKT6, YOD1, YTHDF2, YWHAB, YWHAE, YWHAG, YWHAH, YWHAQ, YWHAZ, ZBTB38, ZC3H15, ZFPL1, ZNF185, ZNF326
Column: ADBI-9-e00358-s006.xlsx-iBAQ_results-Unnamed_10

Paper: PMC12712771 (part 3 of 4)
